Paper: PMC9559247 (part 1 of 2)
Gene lists read by software from the paper's tables and supplementary files (Rummagene). Names were converted to human gene symbols, whatever the organism studied; row order is not kept.

Column: 12276_2022_866_MOESM2_ESM.xls-Supplementary_Table_2-Unnamed_3
Caption: A total of **1**  Supplementary information 1. Supplementary Tables
Genes (10): APC ASXL1 DNMT3A FOXP1 GNB1 IDH2 JAK2 SF3B1 TET2 U2AF1

Column: 12276_2022_866_MOESM2_ESM.xls-Supplementary_Table_5-Supplementary_Table_5_Lists_of_genes_from_comparison_between_CHIP_and_CHIP_-_severe_COVID-19_upregulated-genes_Fig_1d
Caption: A total of **1**  Supplementary information 1. Supplementary Tables
Genes (268): ABHD5 ACSL1 ACTB ACTR3 ADAMTS2 ADD3 ADM ADTRP AGFG1 AGTPBP1 ALOX5AP ANAPC16 ANXA2 ANXA6 AQP9 AREG ARID5B ARL6IP5 ARPC5 ASGR1 ATP5F1E ATP5MC1 ATP5MK ATP5PF ATP6V0E1 B4GALT5 BASP1 BATF BCL2 BCL2A1 BCL6 BIN2 BLVRB C1orf162 C3AR1 C8orf33 CAP1 CAPG CAPZA1 CCDC85B CCND3 CCNL1 CCPG1 CD14 CD2 CD320 CD36 CD52 CDA CEACAM4 CEBPD CFLAR CITED4 CKAP4 CKLF CLU COX7C CR1 CREB5 CRISPLD2 CRYBG1 CST7 CTSA CTSD CXCL8 CXCR4 CYP1B1 DDIT4 DDX18 DDX21 DUT EEF1B2 EGR1 EIF2S2 EIF3E EMB ETS2 EVI2A F13A1 F5 FAM107B FBXO9 FCGR1A FERMT3 FES FKBP5 FLOT2 FPR1 FYB1 GADD45A GAPDH GAS7 GCA GLRX GM2A GMFG GNB2 GPRIN3 GRN GSN GSR GSTO1 GYG1 H1-2 H2AJ HBA1 HBA2 HBB HCST HLX HMGB2 HMGN2 HSP90AB1 IFIT2 IFITM2 IKZF1 IL17RA IL1R2 IQGAP2 IRAK3 IRS2 ISG20 ITGA6 ITGAM ITGB1 ITK JOSD2 KLF7 KLF9 LAIR2 LDHA LGALS1 LIMS1 LRG1 LRRK2 LTA4H LTB LYAR MAL MAPK14 MBP MCEMP1 MCTP2 MEGF9 METTL9 MGAT1 MGST1 MMP25 MNDA MPP1 MRPL51 MSRB1 MT1X MT2A MTARC1 MXD1 MYC MYH9 MYL12A NAIP NAMPT NAP1L4 NCF1 NDUFB1 NFKBIA NIBAN1 NMI NPL NSA2 NUP214 OCIAD2 P2RX5 PADI4 PAG1 PDK1 PER1 PF4 PFKFB3 PGD PHC2 PIM1 PLAC8 PLBD1 PLCG2 PLIN2 POLR3GL PPBP PPP1R14B PRDM1 PRDX2 PROK2 PTEN RAB31 RAB32 RAC1 RCSD1 RETN RFLNB RGS18 RIPOR2 RNASE2 RNASE6 RNF144B RNF213 RSBN1 RTN3 S100A12 S100A6 S100A8 S100A9 S100B S100P SAMHD1 SAMSN1 SAP30 SELENOH SELL SERPINB1 SERPINB2 SESN3 SH3BP5 SKAP2 SLC25A37 SLC2A3 SMAP2 SMDT1 SNX18 SOCS3 SOD1 SOD2 SQOR SRGN STAG3 STOM SYNE2 TALDO1 TBXAS1 TCN2 THBS1 TMEM14B TMEM258 TNFAIP6 TNFAIP8 TPP1 TSC22D3 TSPO TTC1 TXK TXN TXNIP UBE2J1 UBR4 UGCG UPP1 UQCR11 UQCRB VCAN VCL VIM VNN2 XCL2 XRCC5 XRN2 YBX3 YWHAH ZBTB16 ZBTB38 ZFAND5

Column: 12276_2022_866_MOESM2_ESM.xls-Supplementary_Table_5-Unnamed_1
Caption: A total of **1**  Supplementary information 1. Supplementary Tables
Genes (780): ABCA1 ABHD17B ABHD2 ABI1 ACAP2 ACKR3 ACSL4 ACTR2 ADAM10 ADAM15 ADAM17 ADAM28 ADIPOR1 ADSS2 AFF1 AHCTF1 AHNAK AHR AIF1 AIMP1 AKAP13 AKT3 ALCAM ALDH1A1 ALDH2 AMD1 ANKLE2 ANKRD12 ANKRD28 ANKRD49 ANP32A ANP32E ANXA1 ANXA5 AP2B1 AP3B1 APLP2 APP ARB2A ARHGAP5 ARL4A ARL8B ARRDC3 ASPH ATM ATOX1 ATP11B ATP13A3 ATP1B3 ATP2B1 ATP5ME ATP5MG ATP6AP1 ATP6V0A1 ATP6V1A ATP6V1B2 ATP8A1 ATXN7L3B AZIN1 B3GNT5 BACH1 BAZ1A BCAT1 BCL2L11 BCLAF1 BEX2 BIRC2 BLTP1 BNIP2 BNIP3L BROX BTG1 BTG3 BZW1 C1QBP C6orf62 CALM1 CAMK2D CAMLG CAPN7 CAPZA2 CASP8 CAST CBX3 CCDC50 CCDC59 CCDC6 CCDC88A CCL3L1 CCL4L2 CCNG2 CCNH CCNK CCT5 CD163 CD164 CD24 CD302 CD3D CD3G CD44 CD46 CD63 CD93 CD99 CDC14A CDC42 CDC42SE2 CDV3 CEBPZ CELF2 CEMIP2 CEP120 CEP350 CEP95 CFAP97 CFL2 CHD2 CHD4 CHD9 CLASP1 CLEC4E CLEC7A CLIC4 CLK1 CLTA CLTC CMC1 CMTM6 CNBP CNOT1 CNOT6L COMMD6 COPS9 CORO1C COX7A2 COXFA4L3 CPD CPM CREG1 CRTAP CSF3R CSGALNACT2 CSNK1A1 CSTA CTBS CTDSPL2 CTNNA1 CTSB CWC15 CWF19L2 CXCL2 CXCL3 CYB5R4 CYBA CYBB CYFIP1 CYRIB DAAM2 DAB2 DARS1 DAZAP2 DBF4 DBI DCP2 DDX1 DDX24 DDX3X DDX3Y DDX46 DDX60L DEK DENND4A DICER1 DMXL2 DNAJA1 DNAJB6 DNAJC13 DNAJC21 DNAJC8 DNMBP DNTTIP2 DOCK11 DOCK2 DPYD DPYSL2 DRAM1 DSC2 DSE DSEL DSTN DUSP1 DYNC1H1 DYNC1I2 DYNLL1 DYRK1A E2F3 EAPP EGLN1 EGR3 EID1 EIF1AX EIF1AY EIF4G2 EIF5 EIF5B ELF1 ELL2 ELOA ENPP4 EPB41 EPC1 EPSTI1 ERBIN EREG ERGIC1 ERO1A ETF1 ETS1 EVI2B EZR FAM133B FAM177B FAM204A FAM20A FAR1 FBP1 FBXL5 FBXO32 FCGRT FGD4 FGFBP2 FGFR1OP2 FGL2 FKBP11 FLOT1 FLT3 FLVCR2 FMN1 FN1 FNDC3B FOS FOXN2 FOXO3 FPR2 FRG1 FSAF1 FTL FURIN FXR1 FYTTD1 G3BP1 GAB1 GABPB1 GASK1B GBP2 GBP5 GCC2 GLIPR2 GLO1 GLRX5 GLT1D1 GLUL GNA12 GNA13 GNAQ GNB1 GNL3 GNPTAB GNS GOLGA7 GPATCH8 GPCPD1 GPR183 GPR65 GTF2I GTF3C6 H1-0 H1-10 H1-3 H1-4 H2AC20 H3-3B H4C3 HCLS1 HDDC2 HEBP2 HELB HELZ HEXIM1 HIF1A HIPK2 HMGB1 HMGN1 HMGN3 HNMT HNRNPA3 HNRNPC HNRNPD HNRNPH3 HNRNPK HNRNPR HNRNPU HOOK3 HP1BP3 HPGD HPSE HSD17B4 HSP90AA1 HSPD1 HSPE1 HYCC2 ICAM1 ICE1 ID2 IDH1 IFI16 IFI27L2 IFNAR1 IFNGR1 IFNGR2 IGF2R IGFBP7 IGSF6 IK IKZF3 IL13RA1 IL18 IL1RN IL6ST INO80D IPCEF1 IQGAP1 IRF2 IRF2BP2 IRF8 ISG15 JAK1 JAK2 JARID2 JDP2 JMY KCTD12 KIF2A KLF10 KLF2 KLF6 LAIR1 LAMP2 LAP3 LARP7 LBR LCOR LCP1 LGALS3 LHFPL2 LIPA LNPEP LNPK LPGAT1 LPL LRP1 LSM5 LSM7 LYPLA1 LYZ MACF1 MACROH2A1 MAF MAFB MALT1 MAML2 MAP1LC3B MAP3K12 MAP3K2 MAP3K8 MAP4K4 MAPK1 MAPK6 MAPRE1 MARCHF7 MARCKS MARCO MARVELD1 MBNL1 MDM2 MED13L MED17 MESD METAP2 MFGE8 MFSD1 MGAT5 MICOS10 MIER1 MIS18BP1 MOB1A MORC3 MORF4L1 MPG MPHOSPH8 MPLKIP MRC1 MRPL1 MRPL33 MRPS18C MS4A6A MSL3 MSN MTSS1 MYLIP NARS1 NBEAL1 NBR1 NCBP2AS2 NCK1 NCKAP1L NCOA4 NCOA7 NDFIP1 NDUFA12 NDUFA5 NDUFAF2 NDUFB10 NDUFB2 NDUFB7 NETO1 NFIA NFIL3 NFKB1 NFKBIZ NLRP3 NOL7 NONO NOP58 NRIP1 NSF NUCB2 NUCKS1 NUCLEOLIN NUDCD2 NUDT16 NUP58 OGFRL1 OSBPL8 OST4 OSTF1 OTULINL OXNAD1 OXSR1 P2RX4 P2RY1 PAFAH1B2 PAK2 PARD6G PARP8 PBRM1 PCBP1 PCM1 PCNX1 PDCD2 PDCD4 PDCD5 PDE4B PDGFD PDIA6 PDK4 PDZD8 PEG10 PELI1 PEPD PFDN1 PGK1 PHAX PHC3 PHF11 PHF20L1 PHLDA1 PIK3AP1 PIK3R1 PIP4K2A PJA2 PLD3 PLEK PLEKHB2 PLEKHF2 PLSCR1 PLXDC2 PLXNC1 PMAIP1 PNPLA8 PNRC1 POLR2B PPA1 PPP1CB PPP1R10 PPP2R5A PPP4R2 PPP4R3A PRDM2 PRDX3 PREX1 PRKACB PRKAR1A PRKDC PRP4K PSIP1 PSMA1 PSMC5 PSTPIP2 PTAFR PTBP2 PTBP3 PTCH2 PTGDS PTGER4 PTGES3 PTMA PTP4A1 PTP4A2 PTPN12 PTPN2 PTPRA PTPRC PTPRJ PTTG1IP PTX3 PYHIN1 QKI RAB10 RAB13 RAB5A RAB8B RAD21 RALBP1 RALGAPA2 RAP2A RAP2B RASSF2 RASSF3 RB1CC1 RBIS RBM17 RBM39 RBM47 RBM7 RBMS1 RBP7 RBPJ RBX1 RCN2 RESF1 REST REXO2 RGS2 RHOB RIC3 RILPL2 RIN2 RIOK3 RIT1 RNASE1 RNF13 RNF141 RNF19A RNMT RO60 ROCK1 RRP15 RUNX1 RWDD1 S100A10 S100A4 SAMD9 SAT1 SCARB2 SDC4 SDCBP SEC61B SEC61G SEC62 SECISBP2 SELENOT SEPTIN7 SERINC1 SERPINB6 SERTAD2 SESN1 SF3B1 SFMBT1 SGMS2 SGTB SH3GLB1 SH3YL1 SHOC2 SHTN1 SIAH2 SIGLEC1 SIRPA SKIC3 SKP1 SLA SLC15A4 SLC1A3 SLC25A24 SLC36A4 SLC38A2 SLC39A8 SLC43A2 SLC6A6 SLC8A1 SLFN5 SLIRP SMARCA2 SMARCA5 SMARCE1 SMC3 SMCHD1 SMG1 SMIM3 SMNDC1 SNRPA1 SNRPB2 SNRPE SNRPF SNX10 SNX6 SNX9 SOCS1 SON SORL1 SOS2 SOX4 SP100 SPCS3 SPIDR SPRY2 SPTLC2 SQLE SREK1 SRGAP1 SRI SRRM1 SRSF10 SRSF3 SRSF5 SRSF7 SSBP1 SSR1 STAB1 STAG2 STAT1 STAT3 STEAP4 STK17B STK26 STMN1 SULF2 SULT1B1 SUPT16H SUPT20H SUZ12 SVIP SYK SYNCRIP SYNE1 SYTL3 TACC1 TAF7 TAPT1 TASOR TCEA1 TCOF1 TET3 TFAM TFRC THAP12 THOC1 THOC7 TIFA TIMM8B TLE1 TLE4 TLR2 TLR4 TLR8 TM9SF3 TMBIM4 TMBIM6 TMEM107 TMEM123 TMEM167A TMEM256 TMF1 TMIGD2 TMIGD3 TMOD3 TMPO TMT1A TMX4 TNFAIP3 TNFSF8 TNRC6B TOB1 TOMM5 TOMM7 TP53INP1 TPM3 TPM4 TPR TPST1 TRA2B TREM1 TRIP12 TRMT10C TSLIG1 TSPYL2 TUT7 TXNDC17 TYROBP U2SURP UACA UBE2B UBE2D1 UBE2K UBL3 UBL5 UBXN4 UFD1 UGP2 UQCC5 UQCR10 UQCRH URI1 USP12 USP15 USP16 USP3 USP34 USP53 USP8 UTRN UTY VAPA VAV3 VEZF1 VMA21 VNN1 VPS13C VSIG4 WDR26 WDR70 WDR74 WTAP XBP1 XPO1 XPO4 XRN1 YME1L1 YPEL5 YWHAZ ZBTB10 ZBTB20 ZBTB24 ZC3H15 ZC3H8 ZCCHC10 ZCRB1 ZDHHC20 ZFAND6 ZFP36L1 ZFP36L2 ZMAT2 ZNF207 ZNF281 ZNF302 ZNF326 ZNF331 ZNF644 ZRANB2

Column: 12276_2022_866_MOESM2_ESM.xls-Supplementary_Table_5-Unnamed_2
Caption: A total of **1**  Supplementary information 1. Supplementary Tables
Genes (255): ABTB1 ACAP1 ACTG1 ACTN1 ADISSP AGTRAP AKR7A2 APMAP APOBR ARHGAP9 ARHGDIB ARPC1B ARPC4 ASGR2 ATG2A ATP2A3 ATP5PD BEX3 BLOC1S1 C19orf38 CALM3 CAPZB CARHSP1 CAVIN2 CCL5 CCNDBP1 CCR7 CCRL2 CD151 CD3E CD48 CD82 CDK2AP2 CES1 CFL1 CHCHD10 CHLSN CITED2 CLEC1B CLEC4D CMTM5 CNN2 CORO1A CORO1B COX6B1 COX7A2L CREBRF CRIP1 CYBC1 CYSTM1 DAD1 DENND2D DYSF ECH1 EEF1A1 EEF1D EEF2 EIF3L EIF4B ERP29 EVL FAU FCGR2A FCRLA FGR FKBP2 FLI1 FOLR3 FRAT2 FXYD5 G6PD GCHFR GDI2 GIMAP7 GNG11 GP9 GPR160 GPX4 GRINA GSDMD GSTP1 H2AC6 HAX1 HCK HES1 HK3 HLA-B HLA-DQB1 HLA-F HNRNPA1 HP HRH2 IDS IER3 IFITM1 IL2RA IMPDH2 ITGA2B JAK3 JAML JCHAIN JPT1 KCNE3 KIR2DL1 KIR2DL3 KIR2DL4 KLF13 KLK1 KLRG1 KRTCAP2 LAPTM5 LARGE1 LCN8 LEF1 LILRA2 LILRA5 LILRB3 LIN7A LITAF LTB4R MARCHF2 MIDN MMP24OS MPIG6B MRPL23 MRPL41 MS4A4A MT1E MT1F MTMR3 MTURN MYADM MYL6 MYL9 NAA38 NADK NAPRT NBEAL2 NCF2 NCF4 NCOR2 NDUFA3 NDUFAF3 NDUFB9 NFAM1 NFE2 NICOL1 NKG7 NRGN NXF3 OAZ1 ODC1 OSCAR OSER1 PA2G4 PABPC1 PCMT1 PDLIM1 PF4V1 PFKP PGAM1 PGLS PHACTR1 PHB1 PHB2 PIK3IP1 PIN4 PKM PLAUR PLP2 PNKD POLR2L PPDPF PPP1R35 PRAM1 PRDX5 PRELID1 PRKAR2B PRR13 PRRC2C PSMB4 PSTPIP1 PTGER2 PTGS1 PTPN6 PYCARD PYGL QSOX1 R3HDM4 RAB27A RABAC1 RAC2 RAPGEF6 RASGRP4 RFXANK RGS19 RHOG RNF24 ROGDI ROMO1 RSU1 S100A11 S1PR4 SBNO2 SCAND1 SEC11C SELENOW SELPLG SEPTIN1 SERF2 SERPINA1 SH3KBP1 SHKBP1 SIPA1 SLC11A1 SLC38A10 SNCA SNRPD2 SPARC SQSTM1 SSR4 ST14 STING1 STN1 STXBP2 SULT1A1 TBCA TCIRG1 TESC TIMP1 TLN1 TMEM40 TMSB10 TMSB4X TNNT1 TPST2 TPT1 TRADD TRAPPC1 TREML1 TUBA4A TUBB1 TZMP1 UBALD2 UBASH3B ULK1 VAMP5 VASP VPS28 VSIR WAS WDR1 WEE1 ZBP1 ZNF101

Column: 12276_2022_866_MOESM2_ESM.xls-Supplementary_Table_6-Supplementary_Table_6_DEG_lists_between_CHIP_and_CHIP_-_severe_COVID-19_in_each_cell_type_Fig_1e_Supplementary_Fig_4
Caption: A total of **1**  Supplementary information 1. Supplementary Tables
Genes (118): ADAM28 AMD1 ANAPC16 ANKRD49 ARGLU1 ARID5B ARPC5 ARRDC3 ATP5F1E ATP5ME BCL2A1 BCL2L11 BTG1 CALM1 CCDC6 CEMIP2 CFLAR CLEC2B CLK1 COBLL1 COX7A2 CPEB4 CSNK1G3 DBI DDX18 DDX21 DDX24 DDX3X DUSP1 EAPP EID1 EIF1AX ELOA ETS1 FKBP5 GLS H1-10 H1-2 H1-3 H1-4 H2AC20 H3-3B H4C3 HBB HEBP2 HEXIM1 HLA-DQA2 HLA-DRB5 HMGB1 HMGB2 HMGN3 HNRNPH3 HSPE1 IDI1 ISG20 KLF2 KLF9 LSM7 MAML2 MBNL1 MEF2C MTSS1 NAMPT NCOA7 NFKBIZ NOP53 PELI1 PLCG2 PLEKHF2 PMAIP1 PPP1R10 PTCH2 PTMA PTP4A1 RALGPS2 RBM39 RCN2 RESF1 RNF19A RNMT S100A10 S100A4 S100A6 S100A9 SEC62 SESN1 SF3B1 SIVA1 SLC38A2 SMAP2 SMCHD1 SNX9 SON SRRM1 STAG3 SULF2 SVIP TCEA1 TCOF1 TLE1 TLE4 TMEM107 TMEM123 TMEM156 TNFAIP3 TOMM7 TP53INP1 TRA2B TSLIG1 TSPYL2 TXNIP UBE2J1 USP12 YBX3 YME1L1 ZBTB10 ZCCHC10 ZFP36L1

Column: 12276_2022_866_MOESM2_ESM.xls-Supplementary_Table_6-Unnamed_1
Caption: A total of **1**  Supplementary information 1. Supplementary Tables
Genes (319): ABHD14B ACAP1 ACTB ACTG1 ADAR ADGRE5 ADPGK ALKBH5 ALYREF ANXA11 APOBEC3C ARFGAP2 ARHGAP30 ARHGAP45 ARHGDIA ARHGDIB ARHGEF1 ARID3A ARL4A ARL8A ARPC1B ARPC4 ARRDC2 ATF4 ATF5 ATF6B ATP2A3 ATP5MC2 BANF1 BCL7B BHLHE40 BIN1 BRD4 BTG2 BTK C16orf54 CALR CAP1 CAPNS1 CAPZB CCNDBP1 CCNI CCR7 CD19 CD22 CD37 CD40 CD44 CD53 CD74 CD79A CD81 CD82 CD83 CDKN1A CELF1 CFAP20 CFL1 CNN2 CNPPD1 CORO1A COTL1 COX6A1 COX8A CSK CSNK1G2 CSNK2B CSRNP1 CTBP1 CTDNEP1 CTSH CXCR4 CXCR5 CYB561A3 CYRIA DBNL DDIT3 DDX17 DDX54 DHPS DNAJC7 DNASE2 DUSP2 EEF1A1 EEF1B2 EEF2 EFHD2 EIF2S3 EIF3A EIF3E EIF3F EIF3H EIF3L EIF4B EIF4H EIF5A ELP5 EMC10 ENO1 ERGIC3 EVL FBL FCMR FCRLA FKBP8 FMNL1 FOSB FXYD5 G3BP2 GABARAPL2 GAPDH GDI2 GNAI2 GPR183 GPSM3 GRAP GRK2 GSTK1 GSTP1 GTF2F1 HADHA HBA2 HCK HES1 HIGD2A HLA-B HLA-DQA1 HLA-DQB1 HLA-DRB1 HLA-E HLA-F HNRNPA0 HNRNPA1 HNRNPF HSPA5 HSPA8 HSPB1 IDS IL16 ILF2 ILF3 IMPDH2 INPP5D IRF1 ISG20L2 ITM2C JUN JUND KCMF1 KDM4B KDM6B KLF6 KLK1 KPNB1 LAPTM5 LDHB LIMD2 LITAF LMNA LRRC59 LRRFIP1 LSP1 LY86 LY9 LYN LYRM2 MAPK1IP1L MAPKAPK2 MAZ MCL1 MED19 MED6 MID1IP1 MIEN1 MKNK2 MOB3A MPC2 MYADM NCF1 NCOR1 NDUFAF4 NDUFS7 NFE2L2 NFKB2 NFKBID NIBAN3 NPM1 NR1H2 NR4A2 ORAI2 OTUB1 OXA1L PABPC1 PABPC4 PBXIP1 PCSK7 PDIA3 PDLIM1 PEA15 PFN1 PGAM1 PHACTR1 PHF1 PHYKPL PIGT PIM1 PIM2 PIP4P1 PKM PKN1 PLD4 PLP2 PMPCB PNPLA2 POU2AF1 POU2F2 PPBP PPDPF PPP1R11 PPP1R15A PPP2R1A PRKCB PRKCSH PSAP PTBP1 PTPN18 PTPN6 PTPN7 PUF60 PWWP2B R3HDM4 RAB11B RAB11FIP1 RAB7A RAC2 RAD23A RAN RBM38 RELB RHOA RHOG RHOH RNPS1 RSL1D1 RUNX3 SELENOT SELL SEPTIN1 SEPTIN9 SF3A2 SF3B2 SFPQ SH3BGRL3 SHFL SHKBP1 SIDT1 SLC25A5 SLC25A6 SLC2A3 SMIM14 SNAP23 SNRPA SNRPB SNX2 SNX3 SP110 SPI1 SPIB SQSTM1 SRP9 SRSF2 SSR2 SYNGR2 SYPL1 SYS1 TAF1D TAGAP TAGLN2 TCF4 TGFB1 TMBIM1 TMBIM6 TMED10 TMEM243 TMEM259 TMUB2 TNFSF9 TNIP1 TOMM22 TOR3A TRAF4 TRIM28 TRIM56 TRIR TSC22D3 TSC22D4 TSPAN33 TUBA1B TUBA1C TUBB UBE2I UBE2R2 UCP2 UFC1 USF2 WBP2 WEE1 WIPF2 XBP1 YDJC YPEL3 YPEL5 YTHDF2 YWHAQ ZBTB7A ZFP36 ZNF24 ZNF430 ZNF791

Column: 12276_2022_866_MOESM2_ESM.xls-Supplementary_Table_6-Unnamed_2
Caption: A total of **1**  Supplementary information 1. Supplementary Tables
Genes (255): ADAM28 AFF1 AFF4 AGO2 AGPAT5 AIMP1 AKAP13 AMD1 ANKRD49 APPL1 AREG ARRDC3 ATAD2B ATL2 ATP1B3 ATP5F1E ATP5ME BACH1 BCL11A BCL2 BCL2L11 BIRC2 BIRC3 BTG1 C6orf62 CALM1 CAMK2D CCDC59 CCDC6 CCNH CCNL1 CDC42SE2 CEBPZ CELF2 CEMIP2 CENPC CEP120 CEP95 CFLAR CHD2 CIRSR CLK1 CLK4 CNOT1 CNOT6L COBLL1 COX7A2 CSKMT CTDSPL2 CYLD DBF4 DDIT4 DDX18 DDX21 DDX24 DDX3X DDX46 DDX6 DMXL1 DNAJB6 DNMBP DUSP1 EAPP EID1 EIF1AX EIF2AK3 ELL2 ETS1 EZR FAM133B FAM177B FKBP5 FUS FXR1 FYTTD1 GAB1 GABPB1 GALNT2 GNA12 GNA13 GNPTAB GPBP1 H1-10 H1-2 H1-3 H1-4 H2AC20 H3-3B H4C3 HBB HERPUD1 HEXIM1 HIF1A HLA-DQA2 HLA-DRB5 HMGB1 HMGB2 HNRNPA3 HNRNPC HNRNPH3 HSP90AA1 HSPD1 HSPE1 IDI1 IER5 IFRD1 IL6ST INO80D IRF2BP2 IRF8 IRS2 JAK1 JARID2 JMY KLF2 KLF7 KLF9 LCOR LEPROTL1 LNPEP LYST MAML2 MAP3K2 MARCHF1 MARCHF7 MBNL1 MBNL2 MED13 MED17 MEF2A MGAT5 MKLN1 MMD MRPL33 MSI2 MTMR6 MTSS1 MYC NAMPT NDUFA5 NETO1 NFKBIZ NIFK NOP53 NOP58 NPIPB5 NSF NUP58 ORMDL1 PCBP2 PDCD4 PDE4B PEG10 PELI1 PHC3 PIAS1 PIK3CA PLCG2 PMAIP1 PNPLA8 PPP1CB PPP1R10 PPP4R3A PRDM4 PTBP3 PTCH2 PTGER4 PTMA RAB21 RAB30 RAB8B RALGAPA1 RANBP2 RAP1B RBM26 RBM3 RBM39 RCN2 REL RESF1 RIF1 RNF19A RNMT SARAF SAT1 SECISBP2 SELENOK SESN1 SF3B1 SKIC3 SLC38A1 SLC38A2 SMAD4 SMAP2 SMARCE1 SMC3 SMCHD1 SNX9 SON SP100 SPCS3 SRGN SRRM1 SRSF10 SRSF3 SRSF5 SRSF7 SSBP1 STAG3 STK4 SULF2 SUPT16H SVIP TACC1 TBC1D15 TCOF1 THOC1 TLE1 TLE4 TMEM107 TMEM123 TMEM38B TNFAIP3 TNRC6B TOMM7 TOPBP1 TP53INP1 TRA2B TRAM1 TRIM22 TRMT10C TSPYL2 TXNIP U2SURP USP12 USP15 USP16 USP34 USP8 UTRN VPS13C WDR74 XPO1 XRN1 YBX3 YME1L1 ZBTB10 ZBTB21 ZEB1 ZFAND5 ZFP36L1 ZFP36L2 ZNF326 ZNF644 ZRANB2

Column: 12276_2022_866_MOESM2_ESM.xls-Supplementary_Table_6-Unnamed_3
Caption: A total of **1**  Supplementary information 1. Supplementary Tables
Genes (313): ABHD14B ACAP1 ACTB ACTG1 ADGRE5 ALOX5AP ANXA6 APOBEC3C ARHGAP30 ARHGAP4 ARHGAP9 ARHGDIA ARHGDIB ARHGEF1 ARL2BP ARL4A ARL4C ARPC1B ARPC4 ATF6B ATP2A3 ATP5F1A ATP5MC2 ATP5MC3 ATP6V0D1 AUP1 BANF1 BCAP31 BCAS4 BIN1 BLOC1S2 BRK1 BSG BTK C16orf54 C19orf25 C1orf162 CALR CAP1 CAPG CAPNS1 CAPZB CCNDBP1 CCNI CCT4 CCT6A CD19 CD22 CD37 CD40 CD44 CD52 CD53 CD69 CD72 CD74 CD79A CD79B CD81 CD82 CDKN1A CFAP20 CFL1 CHI3L2 CIAO2A CMTM7 CNN2 CORO1A COTL1 COX5A COX6A1 CRIP1 CRTC3 CSK CTDNEP1 CXXC5 CYB561A3 DBNL DDX54 DYNLRB1 E2F5 ECH1 EDF1 EEF1A1 EEF1B2 EEF2 EFHD2 EIF3E EIF3F EIF3H EIF3I EIF3L EIF4B EIF4H EIF5A ENO1 ERGIC3 ERP29 ETFRF1 EVL FADS3 FCER2 FCMR FCRLA FKBP8 FMNL1 FOS FOSB FXYD5 GABARAPL2 GAPDH GDI2 GNAI2 GNB2 GNG7 GPR183 GPSM3 GRK2 GRK6 GSTK1 GSTP1 GTF2F1 GUCD1 HBA1 HBA2 HIGD2A HIKESHI HLA-B HLA-DOB HLA-DPA1 HLA-DQA1 HLA-DQB1 HLA-DRB1 HLA-E HLA-F HMGA1 HNRNPA0 HNRNPF HSH2D HSPA8 HVCN1 ICAM3 IDS IL2RG ILF2 IMPDH2 IRF1 IRF9 JUN JUNB JUND KLF3 KLF4 KLF6 LARGE1 LAT2 LBH LDHB LIMD2 LRRFIP1 LSP1 LY6E LY86 LYRM2 MED19 MID1IP1 MIDN MIEN1 MLF2 MOB3A MPC2 MRPL23 MYADM MYO1G NCF1 NCOR1 NDUFA11 NDUFAF3 NDUFB9 NEDD8 NEIL1 NFKB2 NFKBID NIBAN3 NPM1 NRGN NT5C OAZ2 ODC1 ORAI2 OXA1L PABPC1 PABPN1 PARP1 PBXIP1 PCSK7 PDLIM1 PFKL PFN1 PHACTR1 PHB2 PIH1D1 PIM2 PKM PLP2 PLPP5 PNN POLR2G POU2AF1 POU2F2 PPBP PPDPF PPP1R11 PPP1R15A PRKCB PRKD2 PRXL2C PSAP PSMB10 PTPN6 PTPN7 RAB11B RAB11FIP1 RAB5C RAC2 RACK1 RAD23A RAN RANGRF RASSF1 RGS19 RHOA RHOG RPGR RRAGA RSF1 S1PR1 SELENOH SELL SEPTIN6 SEPTIN9 SERF2 SERP1 SF3A2 SF3B2 SF3B4 SH3BGRL3 SHISAL2A SIPA1 SKAP1 SLC25A5 SLC25A6 SLC2A3 SMIM14 SNRPA SNX2 SNX3 SP110 SPI1 SPIB SRP9 SRSF2 SSR2 SUN2 SYPL1 SYS1 TAGAP TAGLN2 TBC1D10C TCL1A TGFB1 TLE5 TMED10 TMEM109 TMEM230 TMEM243 TMEM259 TMEM67 TMSB10 TMSB4X TMX4 TNFRSF14 TPI1 TRIM28 TRIM56 TSC22D3 TSPAN13 TSPAN33 TSTD1 TUBA1A TUBA1B TUBB UBE2D2 UBE2I UBE2R2 UCP2 UFC1 VAMP8 VDAC2 VIM VPS51 WASF2 WEE1 YDJC YPEL5 YTHDF2 YWHAQ ZFP36 ZNF24 ZNF430 ZNF487 ZNF581 ZNF791

Column: 12276_2022_866_MOESM2_ESM.xls-Supplementary_Table_6-Unnamed_4
Caption: A total of **1**  Supplementary information 1. Supplementary Tables
Genes (27): ATP5F1E ATP5MG ATP5MK BLOC1S1 CALM1 ETS1 FAU FTL H1-2 H1-3 H1-4 H2AC20 H3-3B H4C3 HBB HMGB1 ID2 ITM2A MAML2 MSN MYL12A PLCG2 PTMA TOB1 TOMM7 TXNIP UQCRB

Column: 12276_2022_866_MOESM2_ESM.xls-Supplementary_Table_6-Unnamed_5
Caption: A total of **1**  Supplementary information 1. Supplementary Tables
Genes (149): ACAP1 ADAR ARHGAP4 ARHGEF1 ARID2 ARID5A ARL8A ARPC4 ATF6B ATP1A1 ATP5F1B BICDL1 C16orf54 CAPS CASP8 CCNY CCR7 CD3E CD44 CD5 CD6 CD7 CD74 CD81 CEP68 CLEC2D COX6A1 CXCR4 DDX51 DPP7 DYRK2 EEF2 EIF4A1 EIF4H EMD ETV6 FLT3LG FOXO1 FXYD5 GIMAP7 GLG1 GNAI2 GORASP2 GPATCH8 GPR155 GRK2 GSTK1 HBP1 HERPUD2 HEXA HLA-A HLA-B HLA-C HLA-E HMGA1 HNRNPA1 HNRNPH1 HSPA5 IFITM1 IKZF1 IL4R ILF2 ILF3 ITGB2 JAK3 KPNB1 LAMP1 LCK LENG8 LIMD2 LINS1 LPIN1 LTB LUC7L3 MLH3 NAT9 NEMF PABPC1 PABPN1 PBXIP1 PCSK7 PDIA3 PGAM1 PGGHG PIK3IP1 PIM2 PIP4P1 PKM PLK3 PNN PPDPF PPP1R15A PPP1R35 PRKCSH PRKX PSMD3 PSMD7 PTBP1 RAB11B RAD23A RAPGEF6 RBM38 RGS1 RHOG RHOT2 RNF126 RNF7 RRP7A SELL SEPTIN1 SEPTIN9 SF3A2 SF3B2 SIPA1 SIRAL2 SLC25A6 SLC2A3 SLC44A2 SLC8B1 SPOCK2 SREBF1 SRSF6 SSH2 STT3B SUN2 TAGAP TAGLN2 TAP2 TCOF1 TGFB1 TMC8 TMEM243 TMEM259 TOPORS TRABD TRIM28 TRIM38 TRIM56 UBALD2 UBE2R2 UBXN4 VAMP2 VOPP1 VPS51 YDJC YPEL5 ZAP70 ZFP36 ZNF101

Column: 12276_2022_866_MOESM2_ESM.xls-Supplementary_Table_6-Unnamed_6
Caption: A total of **1**  Supplementary information 1. Supplementary Tables
Genes (89): AIMP1 AMD1 ANAPC16 ANKRD49 ANP32E ARPC5 ARRDC3 ATP5F1E ATP6V0E1 CALM1 CCDC59 CCDC66 CCDC85B CDC14A CEMIP2 CRYBG1 DDX18 DDX24 DNAJC8 DYNLL1 DYNLL2 EAPP EMB EPSTI1 ETS1 FAM107B FRG1 FTL GADD45A GBP5 GLRX H1-2 H1-3 H1-4 H2AC20 H3-3B H4C3 HBB HMGB1 HMGB2 HMGN3 HNRNPH3 HPGD IK ISG15 ITM2A JAK1 KIF2A LCP1 MAML2 MBNL1 METTL5 MICOS10 MT2A NDUFA5 NDUFB1 NDUFB2 NUCB2 NUCKS1 NUCLEOLIN ORMDL1 PLCG2 PNRC1 PPP1R10 PRDM1 PSMB9 PTGES3 PTMA RBX1 S100A9 SEPTIN7 SH3YL1 SNRPF SRRM1 SRSF3 SRSF5 SRSF9 SSBP1 STAT1 SVIP TMPO TOMM7 TRA2B TXNIP UBL5 UFD1 UQCRB YWHAH ZNF302

Column: 12276_2022_866_MOESM2_ESM.xls-Supplementary_Table_6-Unnamed_7
Caption: A total of **1**  Supplementary information 1. Supplementary Tables
Genes (361): ABHD14B ACAP1 ACTB ACTG1 ADAM19 ADD3 AKT1 ALKBH5 ANKRD11 ANKRD44 ANXA11 ANXA6 ARF1 ARHGAP15 ARHGAP4 ARHGDIA ARHGDIB ARHGEF1 ARID5A ARL2BP ARL4C ARMH1 ARPC1B ARPC4 ARRDC2 ATF4 ATF6B ATP1A1 ATP2A3 ATP5MC2 ATP6V0E2 BBLN BHLHE40 BICDL1 BIN1 BIRC3 BRD10 BRD4 BRK1 BSG BUB3 C16orf54 CALR CAP1 CAPG CAPNS1 CAPZB CCDC88B CCNI CCNY CCR7 CCT4 CD37 CD3E CD44 CD5 CD55 CD6 CD7 CD74 CD81 CD82 CD8A CD8B CD99 CDC37 CDK13 CELF1 CFL1 CLEC2D CMTM3 CNN2 CORO1A CORO7 COTL1 COX6A1 COX8A CREM CSNK1D CSNK1G2 CSNK2B CTDNEP1 CTSA CTSD CXCR4 CYFIP2 CYTIP DDIT3 DDIT4 DDX54 DEF6 DEGS1 DNAJB9 DNAJC7 DUS1L DUSP1 DUSP2 DUSP8 DYNLT1 ECH1 EEF1A1 EEF2 EIF3L EIF4A1 EIF4B EIF4H EIF5 EIF5A EML4 ERGIC3 EVL FAM177A1 FDFT1 FKBP8 FLNA FLT3LG FMNL1 FOXO1 FTH1 FXYD5 FYB1 G3BP2 GAPDH GATA3 GIMAP5 GIMAP7 GNAI2 GNAS GNB1 GORASP2 GPAA1 GPR132 GPSM3 GRAMD1A GRK2 GRK6 GSTK1 HBP1 HECTD1 HERPUD1 HIGD2A HIPK1 HLA-A HLA-B HLA-C HLA-DRB1 HLA-E HMGA1 HNRNPA0 HNRNPA1 HNRNPUL1 HSD17B11 HSPA5 HSPA8 HSPA9 HSPB1 ICAM3 IDS IER2 IER5 IFITM1 IKZF1 IL27RA IL2RG ILF3 IRF1 IRF9 ITGB2 ITGB7 JAK3 JUN JUNB JUND KDM6B KPNB1 LAMP1 LAPTM5 LAT LCK LDHA LDHB LDLRAP1 LETMD1 LGALS1 LIMD2 LMF2 LPAR2 LSP1 LTAP1 LY6E MAP7D1 MAPK1IP1L MAZ MCL1 MFNG MIF MTERF4 MTHFD2 MYADM MYDGF MYO1G NCK2 NCOR2 NDUFB9 NDUFS7 NELL2 NEMF NFE2L2 NFKB2 NOB1 NPDC1 NR3C1 NR4A2 NRGN NTMT1 NUCB1 NUP210 OGA OS9 OTUB1 P2RY8 P4HB PABPC1 PABPC4 PABPN1 PASK PBXIP1 PCSK7 PDE4D PDIA3 PER1 PFN1 PGAM1 PGGHG PHF14 PIK3IP1 PIM1 PIM2 PKM PKN1 PLK3 PLP2 PMPCB PNN POLR2E POLR2G POLR3E PPDPF PPP1R15A PPP2R1A PRKCB PRKCSH PSAP PSMB4 PTGER2 PTGER4 PTPN7 R3HDM4 RAC2 RAD23A RAPGEF6 RB1CC1 RBBP6 RBM25 RBM38 RGCC RGS1 RHBDD2 RHOA RHOC RHOG RHOH RHOT2 RICTOR RNF125 RNF126 RNF139 RORA RPN1 RPN2 RRS1 RSRP1 S100A11 S1PR1 SAMSN1 SARAF SBNO2 SC5D SEC61B SELL SEPTIN1 SEPTIN9 SESN3 SF3A2 SFPQ SFXN1 SH3BGRL3 SHKBP1 SIGIRR SIRT7 SLA SLC25A6 SLC2A3 SND1 SNRPA SNRPB SNX3 SOCS1 SORL1 SPOCK2 SRGN SRSF2 SSR2 SSR4 STK17A STOM STT3B STXBP2 SUN2 SURF4 SYTL1 TAGAP TAGLN2 TAMALIN TGFB1 TIMP1 TLE5 TMBIM6 TMEM259 TNFRSF14 TNFRSF18 TNFRSF4 TNFSF12 TOMM22 TPI1 TRABD TRIM56 TSC22D3 TSC22D4 TUBA1A TUBA1B TUBA4A TUBB TUFM UBE2D3 UBE2N USF2 USP36 VAMP2 VCP VIM WDR1 XBP1 YIPF4 YPEL5 ZAP70 ZFP36 ZFP36L2 ZNF331 ZNF791 ZYX

Column: 12276_2022_866_MOESM2_ESM.xls-Supplementary_Table_6-Unnamed_8
Caption: A total of **1**  Supplementary information 1. Supplementary Tables
Genes (87): ARB2A BZW1 CALM1 CD63 CEMIP2 CNOT1 COX7A2 CWC15 DDX3X DNAJA1 DSTN EAPP EMB ETS1 F2R FAM107B FAM133B FKBP5 FRG1 GTF3C1 H1-2 H1-3 H1-4 H2AC20 H3-3B H4C3 HBA2 HBB HLA-DQA2 HMGB1 HMGB2 HNRNPH3 ID2 IFI16 IK ISG15 ITGB1 ITM2A KLF2 LTB MAP3K8 MBNL1 MED23 MRPL33 MSN NAP1L4 NDUFA5 NDUFB7 NUCLEOLIN PARD6G PARP8 PFDN2 PIK3R1 PLCG2 PNRC1 PPP1R10 PTPRA RAB5IF RAB8B RBM39 RO60 RUNX3 RWDD1 SERPINB1 SMAP2 SNRPB2 SNRPF SP100 SRRM1 SRSF10 SRSF3 SRSF5 SSBP1 STAG2 SYAP1 SYTL3 THAP12 TOMM7 TRA2B TRIM22 TXNIP TYROBP U2SURP USP15 UTY ZBTB1 ZNF326
